Paper: PMC8522644
Source: Rummagene, which extracts columns of genes from supplementary tables. Genes are given as human symbols even where the study used another organism, and not in the table's order.

Column: peerj-09-12314-s004.xlsx-GEPIA-Gene_Symbol
Caption: GEPIA AND RNA-seq analysis from TCGA- R code  Click here for additional data file
Genes (1842): AADAT, AASS, AATF, ABCA8, ABCA9, ABCB6, ABCC9, ABHD12, ABLIM3, ACACB, ACAD11, ACADL, ACADS, ACADVL, ACAP3, ACBD6, ACCS, ACLY, ACOT12, ACP5, ACP6, ACSL1, ACSL4, ACSM1, ACSM3, ACSM5, ACTN4, ADAM15, ADAMTS1, ADAMTS13, ADAMTS2, ADAMTSL2, ADAT2, ADCK2, ADCY1, ADGRA3, ADGRG7, ADH1B, ADH4, ADIPOR1, ADISSP, ADM2, ADRA1A, ADRA1B, ADRA2B, ADSL, AFM, AFP, AGAP4, AGAP5, AGAP6, AGAP9, AGBL5, AGER, AGPAT1, AGXT2, AIDA, AIMP2, AKAP17A, AKIP1, AKR1B10, AKR1C1, AKR1C2, AKR1C3, AKR1C8, AKR1D1, AKR7L, ALDH1A1, ALDH3A1, ALDH8A1, ALDOA, ALG1, ALG3, ALG8, ALKAL2, ALKBH2, ALMS1, ALPL, ALYREF, AMDHD1, AMN, ANAPC11, ANGPTL6, ANK3, ANKRD29, ANKRD39, ANLN, ANO10, ANXA10, ANXA11, ANXA13, ANXA2, AP1M2, AP1S1, AP3B1, APIP, APLN, APOA2, APOA4, APOA5, APOBEC3B, APOC2, APOE, APOF, APOLD1, AQP3, ARF1, ARF3, ARGLU1, ARHGAP10, ARHGEF39, ARK2C, ARL2, ARMH1, ARPC1A, ARPC1B, ARPC3, ARPC5, ARRDC2, ARSL, ARV1, ASF1B, ASPDH, ASPG, ASPH, ASPM, ATAD2, ATF3, ATF5, ATIC, ATOH8, ATOX1, ATP1A1, ATP1B1, ATP1B3, ATP5F1E, ATP5MC1, ATP5MC2, ATP5MF, ATP5MF-PTCD1, ATP5MG, ATP5PD, ATP6AP1, ATP6V0B, ATP6V0E1, ATP6V1C1, ATP6V1D, ATP6V1E1, ATP6V1F, ATP6V1H, ATRAID, ATRN, AURKA, AURKB, AUTS2, AVPR1A, AZGP1, B3GAT1, B3GNT3, B3GNT5, B9D1, BACC1, BAG6, BAMBI, BANF1, BAX, BBLN, BBOX1, BCAM, BCAP31, BCAS4, BCHE, BCL2L12, BCL3, BCL6, BCO2, BEX2, BEX3, BGN, BHMT, BICDL1, BIRC5, BLOC1S1, BLVRA, BMPER, BOLA1, BOLA2, BOLA2B, BOLA3, BOP1, BPGM, BPNT1, BRIX1, BRMS1, BROX, BSG, BTF3, BTG3, BUB1, BUB1B, BUD23, BUD31, BYSL, BZW2, C11orf96, C11orf98, C12orf75, C14orf180, C15orf40, C17orf58, C19orf53, C1QA, C1QTNF1, C1QTNF5, C1R, C1orf198, C1orf35, C1orf54, C6, C6orf47, C6orf89, C7, C8A, C8orf33, C8orf76, C9, CACNA1H, CACNB2, CACYBP, CADM1, CALM3, CALR, CAMK2B, CANT1, CANX, CAP2, CAPG, CAPN2, CAPN3, CAPNS1, CAPRIN1, CASK, CAV1, CBFA2T3, CBR1, CBS, CBX1, CBX8, CCBE1, CCDC107, CCDC167, CCDC196, CCDC198, CCDC28B, CCDC34, CCDC80, CCDC86, CCHCR1, CCL14, CCL15, CCL18, CCL19, CCL20, CCL21, CCL23, CCN1, CCNA2, CCNB1, CCNB2, CCNE1, CCNL1, CCNL2, CCT3, CCT4, CCT5, CCT6A, CCT7, CD151, CD163L1, CD1D, CD24, CD248, CD2BP2, CD320, CD34, CD36, CD3D, CD5L, CD63, CD74, CDA, CDC123, CDC20, CDC25C, CDC45, CDC6, CDCA3, CDCA5, CDCA8, CDH13, CDHR2, CDK1, CDK11A, CDK4, CDK5, CDKN2A, CDKN2B, CDKN2C, CDKN3, CDT1, CENATAC, CENPA, CENPF, CENPH, CENPK, CENPL, CENPM, CENPN, CENPU, CENPW, CEP131, CES3, CES4A, CETN2, CFHR3, CFL1, CFP, CGREF1, CHAF1A, CHCHD3, CHCHD6, CHEK1, CHLSN, CHMP2A, CHMP4B, CHRD, CHRNA4, CHST4, CIDEB, CITED2, CKAP2, CKAP4, CKB, CKLF, CKS1B, CKS2, CLASRP, CLDN10, CLDN15, CLDN2, CLDN7, CLEC14A, CLEC1B, CLEC4G, CLEC4M, CLGN, CLIC1, CLN3, CLN6, CLRN3, CLTA, CLTRN, CMSS1, CMTM7, CNDP1, CNIH4, CNPY2, CNTFR, CNTN3, COA3, COA6, COCH, COL15A1, COL1A1, COL1A2, COL27A1, COL4A1, COL4A2, COLEC10, COLEC11, COMMD4, COMMD5, COP1, COPA, COPG2, COPS6, COPS9, COPZ1, CORO1B, COX20, COX4I2, COX6A1, COX6A2, COX6B1, COX6C, COX7A2, COX7B, COX7C, COX8A, COXFA4, COXFA4L2, COXFA4L3, CPD, CPE, CPEB3, CPED1, CPQ, CPSF3, CPT1B, CPVL, CRHBP, CRIP1, CRNKL1, CRP, CRTAP, CRYBG2, CSAD, CSE1L, CSF3R, CSNK2B, CSRNP1, CSTB, CSTF2, CTHRC1, CTNNA1, CTNNBL1, CTSA, CTSC, CTSD, CTSH, CTSS, CUEDC1, CUTA, CXCL10, CXCL12, CXCL14, CXCL2, CXCL9, CYB5R1, CYC1, CYP1A1, CYP1A2, CYP21A2, CYP26A1, CYP2A6, CYP2A7, CYP2B6, CYP2C19, CYP2C8, CYP2C9, CYP2D7, CYP2E1, CYP39A1, CYP3A4, CYP3A43, CYP3A5, CYP4A11, CYP4A22, CYP7A1, CYP8B1, CYRIB, CYSTM1, CYTH2, DAD1, DAP3, DAPK2, DARS2, DAXX, DBH, DBN1, DBNDD1, DBNDD2, DBP, DCAF13, DCDC2, DCK, DCN, DCTN2, DCTPP1, DDAH2, DDOST, DDX3Y, DDX41, DEFA1, DEFA1B, DEFA3, DEPTOR, DERL1, DES, DHFR, DHODH, DHRS7, DHX9, DIPK2B, DIRAS3, DLGAP5, DLL4, DNAJB11, DNAJC12, DNASE1L3, DNASE2, DNHD1, DNPH1, DOCK5, DOLK, DPCD, DPH1, DPM3, DPP3, DPP4, DPT, DPY30, DRAP1, DRG1, DSN1, DTD1, DTL, DTNA, DTNBP1, DTX1, DTX4, DTYMK, DUSP1, DUSP23, DUSP9, DYNC1H1, DYNLL1, DYNLRB1, E2F1, EBF4, ECHDC2, ECM1, ECSCR, ECT2, EEF1A2, EEF1D, EEF1G, EFCAB11, EFHD1, EFNA4, EFTUD2, EGR1, EHD4, EHMT2, EIF2D, EIF3CL, EIF3D, EIF3E, EIF3H, EIF3K, EIF3M, EIF6, ELOB, ELOC, ELOVL1, ELOVL2, EMC2, EMC3, EMC4, EMCN, EMP1, ENAH, ENGASE, ENO3, ENPP2, ENSA, ENTREP3, ENY2, EPHX1, EPHX2, EPO, EPOR, EPRS1, EPS8L3, ERGIC3, ERICH5, ERRFI1, ESM1, ESR1, ETFDH, ETV4, EVL, EXO1, EXOC3L4, EXOC4, EXOSC4, EXOSC5, EZH2, F5, F9, FABP4, FABP5, FAM111B, FAM13A, FAM151A, FAM163B, FAM180A, FAM193B, FAM20B, FAM222A, FAM229A, FAM241B, FAM3B, FAM50A, FANCC, FANCD2, FANCI, FASN, FAT1, FAU, FBL, FBLN1, FBLN7, FBP1, FBXO32, FCGR2B, FCN2, FCN3, FDPS, FEN1, FGB, FGL1, FHIP2B, FHIT, FIBP, FITM1, FKBP11, FKBP1A, FKBP9, FKBPL, FLAD1, FLVCR1, FLYWCH2, FN3K, FNBP4, FNDC4, FOLR2, FOS, FOSB, FOXM1, FOXRED2, FPR1, FST, FTH1, FTL, FUCA2, FXYD1, FXYD5, FYB2, G0S2, G6PD, GABBR1, GABRD, GADD45B, GASK1A, GBA1, GBA3, GBP2, GBP7, GCGR, GCH1, GCKR, GDF15, GDF2, GEMIN6, GET3, GGCT, GGH, GGPS1, GGT5, GGTA1, GHR, GINS1, GINS2, GJA1, GJA5, GLA, GLB1, GLMP, GLS2, GLUL, GLYAT, GLYATL1, GM2A, GMNN, GMPS, GNAO1, GNAZ, GNMT, GNPAT, GNS, GOLGA8B, GOLGA8N, GOLM1, GOLPH3L, GPAA1, GPANK1, GPATCH4, GPC3, GPD1, GPKOW, GPM6A, GPNMB, GPSM1, GRAMD1A, GRAMD1C, GREM2, GRK6, GRN, GSDMB, GSN, GSTA4, GSTM1, GSTM2, GSTT2B, GSTZ1, GTF2A2, GTF2IRD1, GYS2, H1-0, H1-2, H2AC19, H2AJ, H2AX, H2AZ1, H2AZ2, H2BC12, H2BC12L, H3-3A, H4C14, HACD3, HAL, HAMP, HAND2, HAO2, HAPLN4, HAUS1, HAUS4, HAX1, HBA1, HBA2, HBB, HCFC1R1, HCST, HDAC11, HDGFL2, HELLS, HEPN1, HEXA, HEXB, HFE, HGF, HGFAC, HGH1, HHIP, HIGD1B, HIGD2A, HJURP, HK3, HKDC1, HLA-A, HLA-B, HLA-C, HLA-DMA, HLA-DMB, HLA-DPA1, HLA-DPB1, HLA-DQA1, HLA-DQA2, HLA-DQB1, HLA-DRA, HLA-DRB1, HLA-DRB5, HLA-F, HM13, HMGA1, HMGB2, HMGN1, HMGN2, HMGN4, HMMR, HNRNPA1, HNRNPA1L3, HNRNPA3, HOGA1, HOMER3, HOOK2, HP, HPGD, HPX, HRAS, HRCT1, HSD11B1, HSD17B13, HSP90AB1, HSPA4, HSPB1, HSPG2, HTATIP2, HTATSF1, ICAM2, ID1, IDO2, IFI27, IFI27L1, IFI27L2, IFI30, IFI35, IFI6, IFITM10, IFT25, IFT52, IGBP1, IGF1, IGF2, IGF2BP2, IGFALS, IGFBP3, IGSF8, IGSF9, IK, IL1RAP, IL32, IL33R, IL3RA, IL4R, ILF2, IMMP2L, IMPDH2, INAVA, INHBB, INMT, INS-IGF2, IP6K3, IQGAP3, IRAK1, IRF6, ISG15, ISG20, ITGA6, ITGB1BP1, ITGB3BP, ITGB4, ITIH2, ITPKA, JCAD, JCHAIN, JMJD4, JPT1, KAZN, KBTBD11, KCND3, KCNK5, KCNN2, KCTD17, KDELR3, KDM8, KIF20A, KIF23, KIF2C, KIF4A, KIFAP3, KIFC1, KLHDC3, KMO, KNL1, KNSTRN, KPNA2, KRT13, KRT23, KRTCAP2, KRTCAP3, LAGE3, LAMA3, LAMA4, LAMC1, LAMP2, LAMTOR2, LAMTOR4, LAPTM4B, LAPTM5, LASP1, LCAT, LCMT1, LCN12, LCN2, LEF1, LENG8, LGALS3, LGALS3BP, LGALS4, LGALS9, LHX2, LIFR, LIG1, LILRB5, LIPG, LMAN2, LMCD1, LMNA, LMNB1, LOXL2, LOXL4, LPA, LPIN3, LRCOL1, LRG1, LRP11, LRPAP1, LRRC1, LSM2, LSM4, LSM7, LSM8, LSMEM1, LTAP1, LTB, LTB4R, LY6E, LY6G5B, LY96, LYPD1, LYPLAL1, LYRM4, LYVE1, LYZ, MAB21L4, MACROH2A1, MAD2L1, MAF1, MAGED1, MAGED2, MAGOHB, MAMDC4, MAN1C1, MAN2B1, MANBAL, MANEAL, MAP1S, MAP2, MAPK3, MAPK8IP3, MAPRE1, MARCKS, MARCKSL1, MARCO, MAT1A, MATCAP1, MAZ, MBL2, MCAM, MCC, MCM2, MCM3, MCM4, MCM5, MCM6, MCM7, MCRIP1, MDK, MEA1, MELK, MESP1, METTL13, METTL27, METTL5, MFAP3L, MFAP4, MFSD2A, MGP, MIF4GD, MIS18A, MKI67, MKKS, MLXIPL, MME, MMP11, MMP14, MMP9, MND1, MOGAT2, MORN2, MPC2, MPPED1, MPZL1, MRC1, MRPL13, MRPL14, MRPL15, MRPL17, MRPL21, MRPL24, MRPL47, MRPL55, MRPL9, MRPS16, MRPS17, MRPS21, MRPS23, MSH2, MST1, MT-ATP6, MT-ATP8, MT-CO2, MT-CYB, MT-ND1, MT-ND2, MT-ND3, MT-ND4, MT-ND4L, MT-ND5, MT1A, MT1E, MT1F, MT1G, MT1H, MT1M, MT1X, MT2A, MTHFD1L, MTHFD2L, MTX1, MUC13, MUC3A, MUC6, MYBL2, MYL12B, MYL6, MYL6B, MYO18A, MYO7A, MYOM2, MZF1, N4BP2L1, NAA20, NABP2, NACA, NAMPT, NAP1L1, NAT2, NAXE, NBPF8, NCAPG, NCAPG2, NCAPH, NCAPH2, NCOR2, NCSTN, NDC80, NDRG2, NDRG3, NDUFA1, NDUFA12, NDUFA13, NDUFA2, NDUFA7, NDUFA8, NDUFAF2, NDUFAF8, NDUFB6, NDUFB9, NDUFC2, NDUFS4, NDUFS6, NDUFS8, NECAB3, NEDD4L, NEDD8, NEIL1, NEK2, NELFE, NENF, NES, NEU1, NEU4, NFKBIE, NFKBIL1, NFKBIZ, NGFR, NHP2, NHSL3, NIPAL2, NKTR, NMB, NME1, NME1-NME2, NME2, NNMT, NOL7, NOMO1, NOMO2, NOPCHAP1, NOTCH3, NPC1L1, NPC2, NPIPB3, NPIPB4, NPIPB5, NPM1, NPM3, NPY1R, NQO1, NR1I2, NR2C2AP, NR4A1, NREP, NRG1, NRM, NSA2, NSL1, NSMCE1, NSMCE2, NSUN5, NT5DC2, NTAQ1, NTF3, NTPCR, NUDCD2, NUDT1, NUDT14, NUDT2, NUF2, NUP37, NUSAP1, NUTF2, OAT, OGDHL, OIP5, OIT3, OLA1, OLFM2, OLFML2A, OLFML2B, OLFML3, OPTN, OR2I1, ORM1, ORM2, ORMDL2, OSGIN1, OST4, OXT, P3H4, P4HA2, PA2G4, PABPC1, PABPC1L, PAFAH1B3, PALM3, PAMR1, PAN2, PAPSS1, PAQR4, PARP1, PARPBP, PARVB, PBK, PBLD, PBXIP1, PCK1, PCLAF, PCNA, PDAP1, PDCD2L, PDCD5, PDCL3, PDE6D, PDGFA, PDGFB, PDGFRA, PDGFRB, PDIA3, PDIA6, PDZD11, PDZK1IP1, PEA15, PECAM1, PEG10, PEMT, PES1, PET100, PEX11B, PFDN2, PFDN4, PFDN6, PGA3, PGA4, PGGHG, PHB1, PHF19, PHLDA2, PHLDA3, PHPT1, PHYHD1, PHYKPL, PIGC, PIGT, PIGU, PIGY, PIK3IP1, PIK3R2, PILRB, PIR, PKM, PKMYT1, PKN1, PLA2G2A, PLA2G4B, PLA2G4C, PLAC8, PLAU, PLCH2, PLGLB1, PLGLB2, PLIN1, PLIN4, PLIN5, PLK1, PLOD1, PLOD3, PLP2, PLSCR4, PLVAP, PLXNB1, PLXND1, PMF1, PMVK, PNISR, PNMA6A, PNN, PNPLA7, POC1A, PODN, PODXL, POLA2, POLD1, POLR1H, POLR2G, POLR2J2, POLR2K, POLR2L, POLR3C, PPDPF, PPIA, PPIB, PPIC, PPIH, PPM1G, PPP1R11, PPP1R3B, PPP1R3C, PPP2R1A, PPT1, PRAP1, PRC1, PRCC, PRDX5, PRELP, PRIM1, PRIM2, PRKCSH, PRKDC, PRMT2IP, PROZ, PRPF6, PRR11, PRSS1, PRSS2, PRSS53, PRSS8, PSEN2, PSENEN, PSMA6, PSMB10, PSMB3, PSMB4, PSMB5, PSMB9, PSMC3, PSMC4, PSMD10, PSMD14, PSMD2, PSMD4, PSME1, PSME2, PSMG3, PSPH, PTGES3, PTGFRN, PTGIS, PTH1R, PTK2, PTMA, PTP4A3, PTPRS, PTRH2, PTTG1, PUF60, PVALB, PXMP4, PYCARD, PYCR1, PYCR2, PYGB, PYGO2, PZP, RAB11FIP4, RAB4A, RABIF, RAC1, RAC3, RACGAP1, RACK1, RAD21, RAD51, RAD51AP1, RAD51C, RALY, RAMAC, RAMACL, RAMP1, RAMP2, RAN, RAP2A, RASD1, RASGEF1B, RASSF3, RBBP4, RBIS, RBM3, RBM34, RBM42, RBM8A, RBP7, RCAN1, RDH16, REC8, RECQL4, RELB, RETREG1, RFC3, RFC4, RFX5, RFXANK, RGCC, RGS10, RGS5, RHNO1, RHOA, RHOC, RIC3, RIPK2, RIPOR3, RMI2, RNASE1, RNASEH2A, RNASET2, RND3, RNF152, RNF157, RNF181, RNF187, ROBO1, ROMO1, RPL12, RPL14, RPL15, RPL19, RPL22L1, RPL23, RPL23A, RPL24, RPL26L1, RPL27, RPL27A, RPL28, RPL29, RPL30, RPL31, RPL32, RPL35A, RPL36, RPL36A, RPL37, RPL37A, RPL38, RPL39, RPL39L, RPL4, RPL41, RPL5, RPL6, RPL7, RPL8, RPLP0, RPLP1, RPLP2, RPN1, RPN2, RPP21, RPP40, RPS10, RPS11, RPS13, RPS14, RPS16, RPS18, RPS19, RPS20, RPS21, RPS23, RPS24, RPS27, RPS4X, RPS6, RPS7, RPSA, RRAGD, RRM1, RRM2, RRP15, RRP9, RRS1, RSPO3, RSRP1, RTL8A, RTN2, RTP4, RTRAF, RUFY3, RUSC1, RUVBL1, RUVBL2, S100A10, S100A11, S100A12, S100A13, S100A4, S100A6, S100A8, S100A9, S100P, SAA1, SAA2, SAA2-SAA4, SAA4, SAC3D1, SACK1D, SACK1H, SAE1, SAMD1, SAMD5, SAMM50, SATB1, SCAMP3, SCAMP5, SCARA3, SCD, SCNM1, SCPEP1, SDC2, SDS, SEC11C, SEC14L4, SEC31B, SEC61G, SECTM1, SELENOM, SEMA3F, SEMA3G, SERF1B, SERPINA3, SERPINB1, SERPIND1, SERPINE1, SERPINH1, SERPINI1, SEZ6L2, SF3B4, SFN, SFRP5, SH3BGRL3, SHARPIN, SHC1, SHFL, SHISA4, SIK1, SKA1, SKA2, SKA3, SKAP1, SLAIN1, SLAMF8, SLC10A1, SLC11A1, SLC12A5, SLC13A5, SLC17A9, SLC22A1, SLC25A18, SLC25A27, SLC25A37, SLC25A39, SLC25A47, SLC25A6, SLC27A5, SLC28A1, SLC29A1, SLC35B2, SLC35F6, SLC38A6, SLC39A1, SLC39A14, SLC39A3, SLC39A5, SLC39A7, SLC3A1, SLC41A3, SLC43A2, SLC44A3, SLC46A3, SLC50A1, SLC51B, SLC52A2, SLC61A1, SLC6A13, SLC6A8, SLC7A2, SLC9D1, SLCO1B3, SMARCA4, SMARCE1, SMIM11, SMIM24, SMIM29, SMO, SMOX, SMS, SMYD2, SMYD3, SNAPIN, SNCG, SND1, SNF8, SNRPB, SNRPB2, SNRPC, SNRPD1, SNRPD2, SNRPD3, SNRPE, SNRPF, SNU13, SNX15, SNX8, SOCS3, SORL1, SORT1, SOWAHA, SOX12, SOX18, SOX4, SOX9, SPA17, SPAG4, SPARC, SPARCL1, SPART, SPATC1L, SPATS2, SPC24, SPC25, SPCS1, SPINK1, SPNS1, SPON2, SPP1, SPRR3, SPSB2, SPTBN2, SPTSSA, SQLE, SQSTM1, SRC, SRD5A2, SRD5A3, SRP14, SRP9, SRPX, SRRM2, SRSF11, SRXN1, SSR1, SSR2, SSR3, ST14, STAB2, STAP2, STARD5, STAT1, STC1, STEAP3, STEAP4, STIP1, STK39, STMN1, STT3A, STXBP6, STYXL1, SUB1, SUCO, SULT1A4, SULT1B1, SULT1C2, SULT1E1, SUMO2, SUPT4H1, SUSD4, SWAP70, SYNGR1, SYNGR2, SYT7, SYT9, TACC3, TAF1C, TAF9, TAGLN2, TALDO1, TAP1, TAP2, TARBP1, TAT, TATDN1, TATDN3, TAX1BP1, TAX1BP3, TBC1D16, TBC1D7, TBCB, TBCC, TBCE, TBX15, TCEAL9, TCF19, TCIM, TDO2, TDRKH, TEAD2, TEDC2, TENM1, TESC, TEX264, TFPT, TGFBI, TGM2, TGM3, THBS4, THEM6, THOC3, THOC7, THRSP, THY1, TIMM10, TIMM17B, TIMM9, TIPRL, TK1, TKT, TLCD1, TM4SF1, TM4SF4, TM4SF5, TM7SF2, TMCO1, TMED3, TMED9, TMEM101, TMEM106C, TMEM132A, TMEM147, TMEM14A, TMEM14B, TMEM14C, TMEM150B, TMEM164, TMEM183A, TMEM184A, TMEM209, TMEM25, TMEM258, TMEM38B, TMEM45A, TMEM45B, TMEM50A, TMEM82, TMEM9, TMEM97, TMEM98, TMSB10, TNFRSF12A, TNFRSF21, TNFRSF4, TNFSF14, TNS2, TOMM20, TOMM22, TOMM40, TOMM6, TOMM7, TOP2A, TOR3A, TP53BP2, TP53I3, TPGS2, TPM3, TPP1, TPPP2, TPPP3, TPR, TPRG1, TPX2, TRAF2, TRAIP, TRAPPC2B, TRAPPC2L, TREM2, TRIM16, TRIM28, TRIM31, TRIM66, TRIP13, TRMT112, TRNP1, TROAP, TRPM8, TRPV4, TSEN15, TSLP, TSNAX, TSPAN15, TSPAN4, TSPAN8, TSTD1, TTC36, TTC39A, TTC9, TUBA1A, TUBA1B, TUBA1C, TUBB, TUBB2A, TUBE1, TUBG1, TWF2, TXN, TXNDC12, TXNRD1, TYMS, TZMP1, UBA52, UBALD2, UBAP1L, UBD, UBE2A, UBE2C, UBE2M, UBE2Q1, UBE2Q2, UBE2S, UBE2T, UBL5, UBL7, UBXN1, UCHL5, UCK2, UCP2, UFC1, UFD1, UGGT1, UGT1A10, UGT1A6, UGT2B11, UGT2B17, UHRF1, UNC13D, UQCC2, UQCC5, UQCC6, UQCR10, UQCRB, UQCRH, UROC1, USP9Y, UTP14A, UXS1, VAMP5, VARS1, VAT1, VBP1, VEGFA, VIL1, VIM, VIPR1, VIRMA, VNN1, VPS28, VPS33A, VPS72, VRK1, VWF, VXN, WASHC5, WDR27, WDR72, WDR76, XAF1, XRCC1, XRCC6, XTBD1, YBEY, YIF1B, YIPF3, YJEFN3, YWHAZ, ZC3H13, ZCCHC10, ZCRB1, ZFP36, ZIC2, ZMAT2, ZMAT5, ZNF160, ZNF28, ZNF544, ZNF581, ZNF585A, ZNF687, ZNF706, ZNF775, ZP3, ZWINT

Column: peerj-09-12314-s004.xlsx-mRNA_downreg-Gene_id
Caption: GEPIA AND RNA-seq analysis from TCGA- R code  Click here for additional data file
Genes (1194): A1BG, A1CF, AADAT, ABAT, ABCA8, ABCC9, ABHD6, ABLIM3, ACAA1, ACAA2, ACACB, ACAD11, ACADL, ACADM, ACADS, ACADSB, ACAT1, ACKR5, ACOT12, ACOT2, ACOX2, ACSL1, ACSM2A, ACSM3, ACSM5, ACVR1C, ADAMTS1, ADAMTS13, ADAMTSL2, ADGRA1, ADGRA3, ADGRB3, ADGRE1, ADGRG4, ADGRG6, ADGRG7, ADH1A, ADH1B, ADH1C, ADH4, ADH6, ADK, ADM, ADRA1A, ADRA1B, ADRA2B, ADRB1, ADRB2, AFM, AGBL4, AGL, AGTR1, AGXT, AGXT2, AHSP, AKAP3, AKR1D1, AKR7A3, ALAS1, ALAS2, ALB, ALDH1B1, ALDH2, ALDH4A1, ALDH6A1, ALDH8A1, ALDOB, ALKAL1, ALKAL2, ALLC, ALPL, AMBP, AMDHD1, AMHR2, AMN, AMOTL2, AMPD1, ANG, ANGPTL1, ANGPTL3, ANGPTL6, ANK3, ANKRD30B, ANKRD55, ANO1, ANTXR2, ANXA10, ANXA8, AOC1, AOX1, APCS, APOA1, APOA5, APOBEC3A, APOC3, APOF, APOH, APOL1, APOL6, AQP3, AQP7, AR, ARG1, ARHGAP10, ARHGAP20, ARHGEF26, ARID3C, ARK2C, ARL5B, ART4, ASCL1, ASPA, ASPDH, ASPG, ASS1, ASXL3, ATAD3C, ATF3, ATF5, ATOH8, ATP11C, ATP13A4, ATP13A5, AVPI1, AVPR1A, AXL, AZGP1, AZU1, BACH2, BBOX1, BCHE, BCKDHB, BCO2, BDH2, BEND2, BEND4, BGN, BHLHA9, BHLHE40, BHMT, BKGD, BLK, BLNK, BMP10, BMP5, BMPER, BMPR1B, BNC1, BRINP1, BRINP2, C11orf96, C14orf180, C1QB, C1QC, C1QTNF1, C1QTNF7, C1R, C1RL, C1S, C1orf162, C21orf91, C2CD4B, C3orf85, C5AR1, C5orf52, C6, C7, C8A, C8B, C9, CA2, CACNG7, CALML3, CALN1, CAMK2B, CAMK4, CAMP, CAND2, CARMIL3, CASS4, CAT, CBFA2T3, CBLN2, CBR4, CCBE1, CCDC141, CCDC196, CCDC3, CCDC38, CCDC42, CCDC71L, CCL14, CCL2, CCL23, CCL3, CCL4, CCN1, CCN5, CCN6, CCR1, CCR9, CD14, CD160, CD163, CD180, CD1D, CD200R1, CD226, CD244, CD274, CD300A, CD300E, CD302, CD4, CD5L, CD69, CD81, CDA, CDC37L1, CDH19, CDHR2, CDKL2, CDNF, CEACAM3, CEACAM4, CELA1, CES3, CES5A, CETP, CFAP251, CFAP74, CFHR3, CFI, CFL2, CFP, CFTR, CHRM2, CHST4, CHST7, CILP, CIMAP1C, CISH, CITED2, CLC, CLDN34, CLDN8, CLEC12A, CLEC12B, CLEC17A, CLEC1B, CLEC4C, CLEC4D, CLEC4G, CLEC4M, CLEC9A, CLIC6, CLRN3, CLSTN2, CLTRN, CMBL, CMPK2, CMTM5, CMTM6, CNDP1, CNGA1, CNTN3, CNTN4, COBLL1, COL25A1, COL6A6, COLEC10, COLEC11, COX6A2, CP, CPB1, CPB2, CPEB3, CPED1, CPN2, CPS1, CPT2, CR1, CR1L, CRHBP, CRISPLD2, CRP, CRYBG1, CSDC2, CSF1R, CSF3, CSRNP1, CTBS, CTNNA3, CWH43, CXCL12, CXCL14, CXCL2, CXCR1, CXCR2, CYP1A2, CYP26A1, CYP2A6, CYP2B6, CYP2C18, CYP2C19, CYP2C8, CYP2C9, CYP2E1, CYP2J2, CYP39A1, CYP3A4, CYP3A43, CYP4A11, CYP4A22, CYP4F2, CYP4V2, CYP8B1, DACH1, DAO, DBH, DBT, DCN, DCUN1D3, DCXR, DEFA3, DEPDC7, DGAT2, DHODH, DHRS1, DHRS7C, DHTKD1, DIRAS3, DLC1, DLG2, DLGAP2, DMD, DMGDH, DNAH6, DNAJC12, DNAJC25, DNASE1L3, DNMT3L, DPEP3, DPF3, DPPA4, DPT, DPYD, DPYS, DSCAM, DSE, DTX1, DUSP1, DUSP10, DUSP5, DUSP6, DYNLT5, ECHS1, ECM1, ECRG4, EDNRB, EFHD1, EFNB3, EGR1, EGR2, EGR3, EHD3, EHHADH, EIF4E3, ENO3, ENPEP, EPB41L4B, EPCIP, EPHA2, EPHB1, EPHX2, EPM2A, ERICH3, ERLIN1, ERN2, ERRFI1, ESR1, ETFDH, ETFRF1, ETS2, EVA1A, EXPH5, EYA2, F11, F8, F9, FABP1, FAH, FAHD2A, FAM110C, FAM13A, FAM149A, FAM151A, FAM163B, FAM167B, FAM180A, FANCC, FAT4, FAXDC2, FBP1, FBXO15, FCAR, FCGR2B, FCGR3A, FCN1, FCN2, FCN3, FCRL6, FERMT2, FETUB, FEZ1, FGA, FGB, FGF23, FGG, FGL1, FGL2, FHIP1A, FHL1, FHL2, FITM1, FLT3, FMO3, FNDC4, FNIP2, FOLH1, FOLR3, FOS, FOSB, FOSL1, FOXD3, FOXF1, FOXO1, FOXP2, FPR1, FPR2, FREM1, FREM2, FRMD4B, FRMD6, FTCD, FXN, FXYD1, G0S2, G6PC1, GABARAPL1, GABRA4, GABRP, GADD45B, GADD45G, GAREM1, GAS1, GASK1A, GATA3, GATD3, GATM, GBP1, GBP7, GC, GCDH, GCGR, GCH1, GCKR, GDF2, GDF6, GGT5, GHR, GIPC2, GJB2, GJB3, GJC3, GLOD5, GLP2R, GLS2, GLUD1, GLYAT, GLYATL1, GLYATL3, GNA14, GNAO1, GNE, GNG5B, GNMT, GNPNAT1, GOLGA6A, GOLGA6B, GOT2, GP5, GP6, GPAT3, GPD1, GPHN, GPM6A, GPR142, GPR146, GPR15, GPR180, GPR65, GPR82, GPR83, GRAMD1C, GRAPL, GREM2, GRHPR, GRIK3, GRIN2B, GRM8, GSPT2, GSTA2, GSTM1, GSTM5, GSTZ1, GYS2, H3C14, HAAO, HABP2, HAMP, HAND2, HAO1, HAO2, HAS2, HBA1, HBA2, HBB, HBD, HBM, HEMGN, HERC5, HGF, HGFAC, HHIP, HIVEP1, HK3, HMGCL, HMGCLL1, HMGCS2, HMGN5, HMOX1, HOGA1, HP, HPGD, HPS5, HPX, HRG, HS3ST3A1, HS3ST3B1, HSD17B13, HSD17B6, ID1, ID2, IDNK, IDO2, IER2, IFIT1, IFNL1, IGF1, IGFALS, IGFBP1, IGFBP3, IGFBP4, IGLON5, IGSF10, IL10, IL13RA2, IL18R1, IL1B, IL1RAP, IL1RAPL2, IL1RN, IL2RB, IL33, IL33R, IL5RA, IL6, IL6ST, INHBA, INHBC, INMT, INSYN2B, IRF8, ITGA9, ITGAD, ITIH1, ITLN1, IVD, IYD, JCHAIN, JDP2, JUN, JUNB, KANK4, KAZN, KBTBD11, KCNA3, KCND3, KCNE1, KCNH7, KCNJ10, KCNJ13, KCNJ15, KCNK17, KCNN2, KDM6B, KDM8, KHK, KIAA0040, KIF19, KIR2DL1, KIR2DL3, KIR3DL1, KIR3DL2, KLF10, KLF11, KLF4, KLF6, KLF9, KLHL15, KLHL33, KLK10, KLK12, KLKB1, KLRC3, KLRD1, KLRF1, KMO, KRTAP1-1, LARP1B, LCAT, LDHD, LDLR, LEAP2, LECT2, LGI1, LHX2, LIFR, LILRA1, LILRA2, LILRA4, LILRA5, LILRB1, LILRB5, LIPG, LIPJ, LIPN, LOC102723475, LPA, LPIN2, LRAT, LRCOL1, LRG1, LRRC19, LRRC4, LRRC4C, LRRC55, LRRK2, LRRN1, LRRN3, LTK, LY6E, LYPD2, LYVE1, MAFF, MAG, MAN1A1, MAN1C1, MAP2K1, MAP2K3, MARCO, MASP1, MAT1A, MBL2, MBNL2, MCC, MCL1, MEFV, MEGF10, MEP1B, MFAP3L, MFAP4, MFSD2A, MIDEAS, MIP, MLIP, MLYCD, MMAA, MMP27, MMRN1, MMUT, MOGAT2, MPC1, MPDZ, MPEG1, MPIG6B, MPO, MPPED1, MRC1, MRO, MS4A3, MS4A6A, MS4A7, MSRA, MST1, MT1A, MT1E, MT1F, MT1G, MT1H, MT1HL1, MT1M, MT1X, MT2A, MTHFD1, MTHFD2L, MTTP, MTUS2, MUCL3, MXRA5, MYC, MYD88, MYH6, MYO16, MYO1B, MYOM2, MYOT, N4BP2L1, NAAA, NAALADL2, NADK2, NAMPT, NAT1, NAT2, NCAM1, NCKAP5, NCOA7, NCOR1, NCR1, NDNF, NDRG2, NDST3, NEGR1, NEUROD6, NFAM1, NFIL3, NGFR, NIPAL1, NKX3-1, NLRP12, NLRP14, NMUR1, NNMT, NOAZFP, NOCT, NOL4, NPAP1, NPAS4, NPY1R, NPY5R, NR0B2, NR1I2, NR3C2, NR4A1, NR4A2, NR4A3, NRBF2, NRG1, NRK, NRXN1, NSUN6, NT5C1B, NTF3, NTN4, NUDT10, NUGGC, NXF3, NXPE4, OAS2, OASL, OGDHL, OIT3, OLFML3, OMG, OR13C5, OR1L8, OR2W3, OR6T1, ORM1, ORM2, OTC, OXT, P2RX3, P2RY12, P2RY13, P3H2, PADI4, PAIP2B, PALM2AKAP2, PAMR1, PANK1, PBLD, PCDH19, PCDH9, PCK1, PCK2, PCSK2, PDCD1LG2, PDE11A, PDE2A, PDE6G, PDE7B, PDGFRA, PDK4, PDLIM5, PDZRN4, PELI2, PEMT, PEX11G, PF4, PGA3, PGLYRP1, PGLYRP2, PGM1, PHACTR3, PHGDH, PHLDA1, PHLDB2, PHOSPHO1, PHYHD1, PI16, PIK3C2G, PIM1, PINK1, PITPNM3, PLA2R1, PLAAT3, PLAC8, PLCXD3, PLCZ1, PLEK2, PLG, PLGLB1, PLGLB2, PLIN1, PLIN2, PLK3, PLP1, PLPBP, PLPP3, PLPP4, PLSCR4, PMP2, PNPLA7, PNRC1, PON1, PON3, POU6F2, PPARGC1A, PPBP, PPM1K, PPP1R17, PPP1R1A, PPP1R3B, PRAM1, PRELP, PRG4, PRIMA1, PRKAR2B, PRKCB, PRODH2, PROK2, PROS1, PROZ, PRR18, PRSS48, PRUNE2, PSAT1, PTCRA, PTGDR, PTGER2, PTGIR, PTGIS, PTGR3, PTGS2, PTH1R, PTPN3, PTPRD, PVALB, PXDC1, PXMP2, PZP, QDPR, RANBP3L, RASD1, RASGEF1B, RASGRP4, RBMS3, RBP4, RBP5, RCAN1, RCL1, RCVRN, RD3L, RDH16, RDH5, RET, RETREG1, RFPL1, RGN, RGS18, RHOB, RIC3, RIDA, RIPK4, RIPOR3, RIT2, RMDN2, RNASE3, RNASE4, RND1, RND3, RNF125, RNF152, RNF180, RPS6KA6, RSAD2, RSPH10B2, RSPO3, RTL5, RUNDC3B, RXFP1, S100A12, S100A8, SAA1, SAA2, SAA4, SACK1E, SACK1F, SAMD11, SAMD12, SAMD5, SAMSN1, SARDH, SATB1, SCARA5, SCGB2A2, SCGB3A1, SCIMP, SCN11A, SCN7A, SCP2, SDC4, SEC24B, SELE, SELP, SEMA6D, SERPINA1, SERPINA10, SERPINA11, SERPINA3, SERPINA4, SERPINB2, SERPINB8, SERPINB9, SERPINE1, SERPINF2, SERPING1, SERTAD1, SERTM2, SFRP1, SFRP5, SGCA, SGK1, SGMS2, SH2D1B, SHBG, SHMT1, SIGLEC1, SIGLEC11, SIGLEC14, SIGLEC5, SIGLEC7, SIGLEC8, SIGLEC9, SIK1, SIRPB1, SIRPD, SKAP1, SLAIN1, SLC10A1, SLC13A5, SLC16A2, SLC16A4, SLC17A8, SLC19A3, SLC1A1, SLC22A1, SLC22A10, SLC25A25, SLC25A47, SLC27A2, SLC27A5, SLC27A6, SLC28A1, SLC2A2, SLC31A1, SLC35D1, SLC38A2, SLC38A4, SLC39A14, SLC39A2, SLC39A5, SLC3A1, SLC41A2, SLC46A3, SLC4A1, SLC4A10, SLC4A4, SLC5A1, SLC5A7, SLC5A8, SLC6A12, SLC7A2, SLC7A4, SLC7A8, SLC8A1, SLC9A9, SLC9B2, SLCO1B1, SLCO1B3, SLCO4C1, SLITRK2, SLITRK3, SLITRK6, SMIM14, SMIM24, SMIM35, SMPD3, SOCS2, SOCS3, SOCS6, SORD, SORL1, SOWAHC, SOX6, SPART, SPATA18, SPATA22, SPIC, SPMIP5, SPP2, SPRY2, SPRYD4, SPSB4, SPTBN2, SRD5A1, SRD5A2, SRGN, SRPX, SSC5D, ST3GAL6, ST6GAL2, ST6GALNAC1, ST8SIA6, STAB1, STAB2, STARD5, STEAP3, STEAP4, STX11, SUCLG2, SUCNR1, SULT1A1, SULT1A2, SULT1E1, SULT2A1, SVEP1, SYDE2, SYNE1, SYNPO2, SYT10, SYT9, SYTL5, TACSTD2, TAGAP, TAPT1, TAS2R60, TAT, TBX15, TBX20, TBXA2R, TCEAL2, TCF21, TCHH, TCIM, TDO2, TECTA, TEK, TENT5A, TENT5C, TERB2, TEX26, TF, TFPI2, TFR2, TGFBR3, TH, THBD, THBS1, THRSP, TIMD4, TJP2, TKFC, TLCD4, TLR3, TLR4, TM6SF2, TMEM132C, TMEM132E, TMEM154, TMEM220, TMEM235, TMEM25, TMEM26, TMEM45A, TMEM47, TMEM71, TMEM82, TMIGD3, TMPRSS2, TNFSF11, TNR, TNXB, TPO, TPPP2, TRAPPC3L, TREH, TRIB1, TRPC5, TRPM8, TRPV4, TSC22D2, TSLP, TSPAN11, TSPAN7, TTC36, TTC39B, TTPA, TTR, TUBB1, TUBE1, UGP2, UGT1A1, UGT2A1, UGT2B10, UGT2B7, UPK1B, UROC1, USH2A, USP38, VIPR1, VKORC1, VMO1, VNN1, VSIG4, VSTM1, VWA2, WDR17, WDR72, WEE1, WFDC1, WNT11, WNT2, WNT7A, XCR1, XDH, XG, YPEL2, ZAN, ZBTB21, ZC2HC1C, ZCCHC24, ZDBF2, ZEB2, ZFP1, ZFP36, ZFP36L1, ZFPM2, ZG16, ZNF536, ZNF878, ZPBP
